Source: Rummagene, which extracts columns of genes from supplementary tables. Genes are given as human symbols even where the study used another organism, and not in the table's order.

Genes (29): SSTR1, NPY1R, NPFFR2, CCBE1, TACR1, SST, HCRT, NPY, SALL3, HCRTR1, COL1A2, FLT4, NPY2R, GALR1, KDR, NPY5R, FLT1, TAC1, NPY4R, RASSF1, NPFFR1, MGMT, DAPK1, GAL, DCC, HCRTR2, GALR2, CDH13, CDH1
Column: cancers-10-00027.nxml--Genes
Caption: **Table 2**  Correlation between tumor sites and methylation statusHy vs. LaCDH13p16MGMTCDH1COL1A2RASSF1ADAPKCCBE1DCCSALL3GALNPYHCRTTAC1SSTGALR1GALR2NPY1RNPY2RNPY4RNPY5RTACR1HCRTR1HCRTR2SSTR1NPFFR1NPFFR2VEGFR1VEGFR2VEGFR3

Paper: PMC5789377
